Gene lists read by software from the paper's tables and supplementary files (Rummagene). Names were converted to human gene symbols, whatever the organism studied; row order is not kept.

Genes (382): CETP, GBA3, GLYATL1, CRYL1, CYP2B6, ADAMTS5, ABCC2, LYVE1, PER3, ADAMTS1, UGT2B7, CTSC, RHCG, C3, ACY1, KNG1, ALKBH7, KIAA1191, NPHS1, FAM151A, HBA1, AGMAT, ANPEP, DPP6, MFAP4, FBLN5, OR2T10, DEFA1B, TGFBR3, JUN, SERPINF1, H2BC5, CYP27B1, L3MBTL3, IGFBP6, PI3, SLC17A1, VSIG4, NR4A2, MXD1, SFRP2, G6PC1, PSAT1, MRO, CRYAA, ABI3BP, PIPOX, NAT8, PRKAR2B, MOXD1, SLC6A13, BHMT, CKB, MMP7, RGS5, COL14A1, SPDYE6, CLYBL, BTG2, TM4SF5, TCF21, GIPC2, TMEM174, AQP9, FAM180A, PVALB, AGAP6, UMOD, CXCR2, LRP2BP, AOX1, HSPA1B, ANKRD36B, VNN2, PAIP2B, ALDH4A1, GOLGA8B, MT1G, DAO, PCOLCE2, GOLGA8A, PTGDS, NPL, SPDYE1, SAT2, PCBD1, NPIPA5, WDR72, MIOX, NT5E, SLC6A19, LTBP1, DDN, ADH6, FXYD1, ALDH6A1, GATM, FPR1, COL8A1, CD248, ACADSB, NAPSA, ASPA, USP2, VEGFC, SYTL2, EDNRB, TGFBI, CRABP1, DPYS, PTN, CPA3, AGXT2, RNF212B, PLCG2, PLG, CCL11, KLK1, LOX, JCHAIN, TNNI1, ASS1, ALDOB, HGD, EMP1, NPIPB3, ACAA2, LPL, NELL1, PCDH18, TYRO3, CDH6, KDR, FN1, AEBP1, RGN, HAO2, CERS6, INHBA, NPIPB11, EGR1, EGF, MT1F, MAOA, TPM1, FBN1, GADD45B, KCNJ15, FPR2, HBB, CR1, PDZK1, FOXQ1, PCK1, OLFML2B, SORD, HSD17B14, ACSM2B, LUM, EHHADH, FCGR3B, HNRNPU, CFH, NID2, SLC7A9, AKR7A2, SLC22A8, SMCO3, PPP1R3C, COL3A1, NAP1L2, CLTRN, SLC7A7, APLN, CXCR1, C1QC, MRLN, PRODH2, SMN1, FPR3, H2AC19, CYB5A, ANKRD36, S100A8, ANXA9, BHMT2, NR4A1, ALDH2, KHK, HSD11B2, H1-4, GDF15, GUCY1A1, ARG2, RBP5, ACSM2A, XPNPEP2, CLDN1, F2RL2, PPBP, COLEC12, HPGD, CA2, G0S2, CTH, CCL2, FUT6, ITGA11, HTRA1, CCL18, EHD3, SLC6A6, LRRC2, PDZK1IP1, AKR7A3, HSPA1A, H2BC21, FBP1, PTH1R, ATP13A3, GSTA5, ACMSD, GMNC, ITGB6, DIO1, CYP4A11, CLEC4E, MED11, APOH, GSTA2, SPDYE2, DACH1, SLC27A2, PCDHGA10, IGF1, ARHGAP19, CUBN, NPIPB5, APOM, FMN2, USH1C, ANKS4B, FOS, VASN, SLC36A2, NFIL3, SMIM24, CFAP126, HPD, CPXM1, RASD1, DDC, ECM1, SLC5A2, SBSPON, MUC13, ASPN, ADH1B, GSTA3, FMO1, PAH, RASSF9, TNC, APOC1, TMT1B, PBLD, SPDYE3, CCL19, SLC2A2, DPEP1, DEFB1, ALB, TMEM52B, TMEM150C, NUPR2, DAPL1, CYP4A22, RRAS, PLGLB2, BLVRB, CMTM2, SPDYE5, SOST, MT1H, ECHS1, GLYAT, PLK2, ABAT, CNTN1, UGT2B10, PALS1, DUSP1, PEPD, AFM, RIDA, SLC13A3, GPR34, PAK1, CLDN8, ACY3, SLC12A3, POSTN, RNF152, PLAAT2, SLC7A8, ALPL, CX3CL1, PRAP1, JUNB, TMEM244, CDH10, ACSM5, TMEM207, BKGD, RNASE6, ECH1, ZFP36, CALB1, PTGS2, SST, GPR27, GK, MORN2, FMO4, SVEP1, CMBL, SLIT3, EPHX2, TGFB2, ATP6V1G3, COL6A3, S100A12, TST, SLC47A1, PDK4, ATP6V0D2, MS4A6A, ACE2, CTSV, ANXA1, FMO3, SLC13A1, ETFB, HSD17B2, ANGPTL3, C7, TAS2R30, VCAN, MMP2, GSTA1, DCXR, A1CF, RGS2, TPPP3, ABCC9, SLC22A6, SPDYE8, FABP3, SLC5A12, MNDA, MGAM, RERG, HES1, TREM1, COL1A2, SYT11, CCL21, CTXN3, FABP1, ERRFI1, HBA2, WDR49, SLC4A4, SLC34A1, MARCKS, CHI3L1, NAIP, S100A9, AK4, TMEM178A, SELL, ESM1
Column: Supplementary_Data1.xlsx-Sheet1-Table_SI_Differential_expression_genes

Paper: PMC12272152
